Gene lists read by software from the paper's tables and supplementary files (Rummagene). Names were converted to human gene symbols, whatever the organism studied; row order is not kept.

Genes (5): FTO, IGF2BP1, METTL16, METTL3, YTHDF2
Column: v1.xml-Table_2-Target; v2.xml-Table_2-Target

Genes (22): ALKBH1, ALKBH3, ALYREF, DKC1, FTO, IGF2BP1, METTL1, METTL14, METTL3, NSUN2, NSUN4, NSUN5, PUS1, PUS10, PUS7, TET3, TRDMT1, TRMT6, YBX1, YTHDF1, YTHDF2, YTHDF3
Column: CB-OLF-D6CB00136J-s001.pdf-0-Target; CB-007-D6CB00136J-s001.pdf-0-Target

Genes (6): NSUN2, RNMT, YBX1, YTHDF1, YTHDF2, YTHDF3
Column: CB-OLF-D6CB00136J-s001.pdf-1-ALKBH5; CB-007-D6CB00136J-s001.pdf-1-ALKBH5

Paper: PMC13512903
